Paper: PMC12535130
Gene lists read by software from the paper's tables and supplementary files (Rummagene). Names were converted to human gene symbols, whatever the organism studied; row order is not kept.

Column: 12967_2025_7208_MOESM1_ESM.xlsx-Supplementary_Table_S7-Table_S7_Downregulated_genes_and_H3K9me3_peaks_near_upregulated_genes_from_the_PURPL-knockdown
Genes (670): RECK, MEST, POC1A, KHDRBS3, C2orf92, ACTR3B, FAR2, ARNT2, ISL1, EVI2B, SGCD, RNF207, GINS2, CEP55, XDH, CENPN, FAM43B, CDK15, FAM184B, SMIM3, SDC4, KIF20A, AXL, ATAD2, ANXA3, RFC3, HASPIN, SEPTIN3, AURKB, FGF5, SLC43A1, NUP210, RBL1, NLRP10, KPNA2, CNN1, KIAA1549L, DHRS3, OVCH1, ITGA6, TEK, SDC1, CHST7, CCDC15, NCAPG2, MT1E, OSBPL6, MAD2L1, GPER1, GRIA1, KCNB2, CNGA3, TMEM201, IGFBP5, ZNF93, KIF11, GINS4, TMEM106A, TOP6BL, RASA2, HSD17B2, HGH1, GPM6B, CSRP1, SYNE2, SPINT1, RAD9A, KISS1, UHRF1, CCBE1, VEPH1, REX1BD, PRLR, COLEC12, CAMK4, SLC2A1, PLP2, CSPG4, ABCA3, PDGFD, CCDC107, EPHX4, BRI3BP, ARID5A, SPINT2, GRHL1, LONRF2, GNAZ, LRRC32, RHPN2, CENPE, CCDC81, RRM2, TGFA, ADCY1, C1QTNF1, PIK3CD, ADORA2B, ACTR1B, PTPRH, COL5A3, PCBD2, SFMBT1, MACIR, SYPL2, DENND2A, CTNNAL1, HPSE2, SLC20A1, EXPH5, CCDC138, KIF22, CMTM4, KNL1, C10orf105, NES, RFLNA, PSMC3IP, KCTD4, CHTF18, PDK1, HSPB3, WDR76, SPC25, POLQ, KRT15, UCP2, TMEM64, CELSR1, ITPRIP, COX7A1, NF2, CASP3, KCNAB3, RETREG1, HERC4, ADGRG6, CDT1, CAPG, ADAMTS6, FHOD3, TICRR, PPFIA4, DUSP4, GDPD5, ACTR3C, ABCA8, PM20D2, RAB3B, DSEL, CCN4, MYADM, PLK4, SH2D5, ESM1, PPP1R13L, PARD6B, ZFHX2, ATP8B3, CDKN2C, DIAPH3, NEIL3, SLC20A2, H2AX, SLC75A1, DBNDD1, LDHA, NDC80, SERPINE1, ESCO2, STEAP1, CHST15, SMTN, FANCI, CATSPER2, PALMD, LAMC2, NEURL1B, PSRC1, SUSD5, AGRN, TRMT2B, UCK2, CIT, SGO1, SAMD10, TIPE1, ASPM, BTC, XRCC2, P3H2, SLC16A2, AK4, USP44, MMP15, ATP8B1, DMTN, ZIM3, CENPI, CDCA8, GPR37, MGAT5B, ADCY4, OXTR, ROR2, RAMP1, GTF2A2, UBE2C, PCBD1, NRIP3, RGMB, FANCA, RNF227, FZD4, PKD2, MAP2K3, IGFBP2, ITGA10, TUBA1B, S100A16, ZNF215, LOC728743, LOX, SCUBE2, GLYATL2, GINS3, PTPRF, DOP1B, FGF1, SFRP1, IDUA, WRAP53, TACSTD2, CGNL1, METRN, ZWILCH, POU2F2, TAGLN, TRIP13, SKA1, BARD1, EXO1, FANCB, RAP1GAP, AREG, RAD51AP1, C17orf58, MELK, KIF2C, SCD5, PLS1, CARD10, IQGAP3, GABBR2, CDC6, ORC1, TGFBR3, THSD4, MCM5, PRPS1, MICAL2, CCNB2, MCM7, CFAP299, TCF19, TMEM158, ALS2CL, NTM, RASSF2, CAPN2, SLCO4A1, HBEGF, STXBP6, CHN1, FAM180A, PRR11, NPAS2, GPRC5A, EZH2, TMEM47, ADAMTS14, MRGPRF, TMEM255B, BST1, ADORA1, TMEM131L, PLAT, GTSE1, F3, ARHGDIB, SGMS2, TMTC2, CENPM, RAD54L, PDLIM7, APOLD1, IL1B, BUB1, ZSWIM5, TENT5C, AK5, KIF20B, ABL2, CLSPN, DUSP5, MMP24, MCAM, KIF4A, DLG2, NEDD4L, CCNE2, CDC20, HMMR, SPC24, PSD4, NCEH1, DBF4B, ZWINT, PTPRB, GPSM2, NR4A1, DTL, OPHN1, STMN1, TIFA, RIPOR3, ZNF185, CHDH, TRIM61, MTBP, SLC6A17, HSD3B7, AKAP12, PLOD2, HELLS, RAPGEF4, NCKIPSD, ZDHHC18, ZNF730, EDN1, TMEM51, TMEM130, OLFML2B, FOXM1, DLL4, KCNQ5, PLA2G15, GOLGA8A, TMEM178B, RIN1, PIGZ, RMI2, CDCA3, C2CD2, MYPN, TPX2, PRELID2, PSTPIP2, CENPK, RDH10, XRCC3, EGR1, BMPER, PDCD1LG2, BCAR3, VSIR, TMEM71, CDC45, KRT33B, TMCC2, SUV39H1, C18orf54, FOXC1, SYT7, CASZ1, GLRX, ARHGEF28, METRNL, PHLPP1, SHROOM2, NUAK2, PTPRQ, SRGN, LPXN, PMAIP1, WDR1, FCMR, VOPP1, FBXO43, PPME1, PSG6, GALNT14, CEP128, MARCHF3, EFCAB5, C16orf95, DOCK8, CORO2A, E2F1, SACK1D, GIPC2, MXD3, PTGS2, PLCXD2, CDK14, ARRB1, CDCA5, UAP1, KIF14, MFSD6, DEPDC1, PDLIM1, ERCC6L, MGLL, CPA4, RPP25, NSD2, ARL4C, TK1, BNC2, PTX3, CLIC6, PIMREG, CCNF, ERICH5, HJURP, CKS2, DAPK1, TOP2A, MARCHF4, AMMECR1, ZNF738, GEMIN4, TENM2, CXADR, ANLN, ERBB3, GAS6, WEE1, MBP, SLC33A2, SMURF2, TUBA1C, MIEN1, ALDH1B1, ATAD5, POLE2, FILIP1, CELF2, BIRC5, PEG10, PDGFRL, TYMS, SGIP1, E2F8, RAD51, CITED2, SERPINB7, STK32B, EREG, C9orf40, NANS, SCN1A, CCN1, FKBP5, FAM111B, NTF3, ADAMTS12, PLK1, ACTB, PHKA1, HMGA1, PBK, CDK2, HEATR3, MCOLN3, A2M, RASGRP1, TMEM35A, COL8A1, CD82, MMP12, ATXN7L2, SRPX2, MCUB, SMIM10, CAV1, SLC2A5, CDCA4, SKA3, ARHGAP29, TACC3, NTN4, GNA14, TSPAN5, CCNB1, CDCA7, CDCA2, GCNT1, KIF15, AMPD3, SELPLG, KIF18B, NIPAL3, CCDC188, WNT5B, TGM2, TTC9, ADM, CENPU, TMPO, KIFC1, PARPBP, CCDC148, CENPF, MAP2K1, EFNA5, FANCG, DDIAS, SIPA1L3, OCIAD2, FRMD5, DLGAP5, RNF152, CENPA, PITX1, SNTG2, SPCS3, JAM2, LRRC3, MTFR2, JCHAIN, BCL2L12, UBASH3B, UBE2S, CDKN3, NUF2, MYBL2, SHCBP1, DPY19L2, PKMYT1, GYPC, DPF3, ETHE1, CIB2, MCM10, FOXQ1, GINS1, AURKA, YIF1B, RASSF1, BRIP1, KLF7, KCNK6, ANPEP, PPP1R9A, ZNF367, PNP, DYSF, IDH2, LIPH, PACSIN3, DNAJC6, ADAM19, APLP1, PLAUR, ENDOD1, ADGRE5, RCAN2, LOXL2, NETO2, TSPAN13, HAS2, MMP3, PLPPR4, FAM174B, FHIP1A, KCNS3, SH3RF2, RGS7, RACGAP1, MTCL1, MB21D2, SEMA7A, HIC1, LRRN4CL, DAPK2, ACVR1C, NEK2, SORT1, MOK, OVCH2, MAMLD1, WDR62, PHF19, RAB6B, CDH4, KCNIP3, LMNB1, PAQR4, MAP7D2, GCAT, CCDC85C, NCAPH, CKAP2L, IL17RB, SLC25A22, LIMD1, OSR1, SPOCD1, TES, MCM2, DEPDC1B, DUSP6, TROAP, TTK, MATCAP2, CDCP1, BLM, CAV2, TMTC1, TPST2, NGF, NLGN1, TMEM171, ABHD3, DONSON, SGO2, TUBB6, KCNQ3, TMEM106C, PDK3, MDGA1, MT2A, FANCD2, KIF23, HAUS8, BUB1B, ANKRD13A, DDAH1, SLC2A9, CIP2A, CAMKMT, C21orf58, RFPL4B, PTTG1, CDK1, CAND2, MINDY2, ESPL1, MKI67, SLC39A13, SLC37A4, CNNM3, LOXL4, BMAL2, CAVIN2, ANKRD36B, NCAPG, PVR, GDF5, TEX29, KRT19, RNF144B, ACADVL, B4GALT6, CASS4, POLR3K, RGCC, CCNA2

Column: 12967_2025_7208_MOESM1_ESM.xlsx-Supplementary_Table_S8-Table_S8_Enrichment_analysis_of_PURPL-interacting_proteins
Genes (425): RPS27A, MBOAT7, FLNB, PHRF1, DDX17, RPL34, RPL18, FHL1, DDX1, RPL7A, PKM, HSPA1L, CALU, H1-0, RPS2, HSP90AB1, COL6A3, RBMXL1, NOTCH2, RPL7, TLN1, THY1, CAPZA2, EIF4A2, RPL8, SERBP1, MAGED2, RPS7, TFRC, RPS5, COPB2, FAT1, EBF2, SGCD, ASPH, FBN1, COL6A2, L1CAM, ITGA3, CCT4, RPS28, PHB2, ZNF236, SLC25A11, IQGAP1, H1-4, HNRNPA1, CFL1, P4HA1, SERPINA3, NOP58, HNRNPA3, P4HA2, MTDH, RPL35A, MRC2, LOXL1, SERPINH1, RPL29, LGALS1, CAV1, ARCN1, VDAC1, SGCE, SFPQ, PC, GREM1, RPS20, RAB6B, DDX3X, ALCAM, CHTOP, PVR, MTHFD1, RPS3A, RPL23A, RPL19, IGFBP5, RPL13A, GET4, PLOD1, ENO1, RAB1A, LOXL2, ZCCHC17, TGM2, CEMIP, SEMA7A, MYH11, MVP, FN1, RECK, CTSB, CCT3, HADHB, HSPA5, RPL17, ADAMTS1, HP1BP3, RPS24, RPL6, MYO1D, COL4A1, TCP1, COL18A1, CEMIP2, RPS11, FH, RPS27L, VARS1, H4C1, EPHA2, EHD4, FLNC, EBNA1BP2, CORO1C, EPRS1, MYO1C, RPL10A, RPL5, CTSK, HNRNPA0, H1-2, SON, LTBP1, DARS1, PRSS23, ITGAV, AP2M1, MOXD1, NOP2, LAMP1, RPS19, SULF1, RBMS2, EIF2S3, RPL11, CCT6A, HSP90B1, APRT, RPL36AL, RPL13, ARF5, LOX, EIF4A3, MAGED1, ANXA1, C3, EHD2, CD248, VASN, GOT2, COL12A1, GPC1, PFN1, SH2B1, BLVRA, HLA-C, PSMC5, ANXA2, COPA, RPS8, PLEC, COL4A2, FBLN2, MYADM, CSRP1, EEF1A1, RAC3, TNC, ATP1A1, DDR2, RPS26, FZD7, NES, MCCC1, GDF15, PSMD14, ANPEP, MAP4, H3-3B, TUBA1B, LDHA, TAB2, FAU, VDAC3, LIMA1, EIF3F, YBX1, ALDH18A1, FBLN5, CRYAB, MYO1B, NT5E, EGFR, ACTG2, VIM, CCDC80, SPCS3, RPL12, EEF1G, MYH7, ACTB, PLAUR, ALDOA, CDH13, HSP90AA1, RPLP0, SBSN, MXRA8, ATP1A4, RPS9, SERPINA1, ARPC1B, ERLIN2, CD59, MYH14, SNRPD2, RAB3B, MPZL1, TUBB, PRKDC, COL1A1, CPS1, HSPA2, RPL38, RPS3, ITGA11, MYOF, RPS4X, GAPDH, LASP1, RPS16, WNT5A, CRIM1, H2BC13, CD109, RPL24, ENG, THBS1, RPS6, KIF5A, NID2, RPL18A, PDCD6IP, TCOF1, RPS14, RPL26, HSPA8, SPTBN4, RPL23, MXRA5, TUBB2A, CAP1, COL16A1, CKAP4, LMO7, VDAC2, PDIA3, ATP2B4, GFPT1, HNRNPAB, PTK7, RPL37A, HSPA9, CD44, RPS17, ATP5F1A, ARF4, TNFRSF11B, RPL36, PFKL, PDCD1LG2, RPL27A, OAT, HNRNPU, HNRNPA2B1, HNRNPH3, ITGB5, DYNC1H1, RPS18, HSPB1, PLOD2, DNASE1L1, NONO, DSTN, AHNAK, PPP1CB, PTPRK, RPS15, PRNP, PTBP1, RPL32, PLXNB2, MLEC, NCAPH2, FLNA, RBM14, RAVER1, RAN, HSPG2, RPL4, RPL22, SLC25A4, PTGS2, NTN4, NAT10, C1orf35, MBNL1, PCBP2, RPL31, ITGA4, STAT1, FAP, SLC25A5, H1-5, SRRM2, NRP1, RPS25, SQSTM1, MFGE8, MYH9, SSR4, LAMC1, RPL15, DDX5, GCNT4, ITGA6, RPL3, TUFM, EEF2, RHOC, SF3B3, NID1, JUP, RPS15A, SND1, TIMP3, FARSA, CD99L2, CCN2, TAGLN, PSMD3, FTSJ3, ITGB6, MMP14, RPL27, THSD4, MYO6, HMGN1, UGDH, ITGA5, IGSF8, TUBB4B, KRT18, ITGB1, BAK1, GSTK1, FBLN1, MYLK, SREK1IP1, COL1A2, DSP, ATP5F1C, LMNA, GNAS, RAE1, UQCRC2, RPSA, ICAM1, PRDX1, RPL30, VKORC1, CLTC, CALD1, ERP44, MEGF6, CCN1, ARGLU1, CSPG4, RAB5C, AP3D1, EMILIN1, IGF2, RPL28, FKBP10, ETHE1, B3GALT4, RPS13, CLMP, ITGA2, GNL3, RRAS2, EFEMP2, RPL10, MYL6, TTBK2, FHL2, RPS29, PHB1, TUBB3, RPL14, IARS1, ACTN1, CNN2, YWHAQ, ATP2A2, H2AJ, SLC25A3, TUBB6, RPN1, MGP, KPRP, RACK1, RPL35, P4HB, ATP5F1B, COL6A1, CTNNB1, ARL6IP4, CDH11, HNRNPM, IFITM2, LOXL4, CAVIN1
